Paper: PMC5889851
Source: Rummagene, which extracts columns of genes from supplementary tables. Genes are given as human symbols even where the study used another organism, and not in the table's order.

Column: v1.xml-Table_1-sirtuin
Genes (5): SIRT1, SIRT2, SIRT3, SIRT5, SIRT6
